Paper: PMC6355796
Gene lists read by software from the paper's tables and supplementary files (Rummagene). Names were converted to human gene symbols, whatever the organism studied; row order is not kept.

Column: 41598_2018_Article_37715.nxml--Gene_Symbol
Caption: increased expression concomitant with the onset of clinical signs in the mice by the 1**3**  Neuron-enriched genes that showed increased levels during late stages of diseaseRAB6BRAP1GAP2RBFOX2STAC3SOX11CTNND2CBLN2COX6A2CISHFOXO6FZD9KIF21BRXRGSLC7A3TENM3SLADNAJB12HSPB3FAM110D
Genes (19): FZD9, CISH, SLA, KIF21B, CBLN2, RBFOX2, TENM3, SOX11, SLC7A3, RXRG, RAP1GAP2, FAM110D, FOXO6, HSPB3, DNAJB12, RAB6B, CTNND2, COX6A2, STAC3
